Source: Rummagene, which extracts columns of genes from supplementary tables. Genes are given as human symbols even where the study used another organism, and not in the table's order.

Genes (6): MACC1, DDX5, CDKN2AIP, KDM3A, BMPR2, RIF1
Column: ccid-15-519.nxml--Gene_Name
Caption: group were calculated using relative quantification (the 2−ΔΔCt method). Primers used are listed in **Table 1**  The Primer Sequences of Selected mRNA Genes and Transcripts That Were Differentially Expressed Between NS and Adjacent Normal Tissuesβ-actin (Human)CDKN2AIPMACC1DDX5RIF1BMPR2KDM3A

Paper: PMC8965338
